Paper: PMC12241312
Gene lists read by software from the paper's tables and supplementary files (Rummagene). Names were converted to human gene symbols, whatever the organism studied; row order is not kept.

Column: 41598_2025_Article_5638.nxml-Table_2-Unnamed_0; 41598_2025_Article_5638.nxml-Table_3-Gene_symbol
Genes (6): UBC, GAPDH, ACTB, RER1, AP3D1, PGK1
